Paper: PMC11027769
Source: Rummagene, which extracts columns of genes from supplementary tables. Genes are given as human symbols even where the study used another organism, and not in the table's order.

Column: Data_Sheet_1.docx-0-Gene
Genes (53): PCDH12, CDH15, SEMA3D, PCDH17, GDNF, NOTCH4, GFRA1, DCHS1, EFNB1, PLXNA1, CNTF, NTRK2, NGFR, PLXNA2, ROBO3, CDH7, RELN, UNC5C, SEMA3E, SEMA3B, EPHA6, CDH2, NTRK1, DCC, DCHS2, SEMA6B, KIDINS220, NRP2, EPHB1, NGF, PLXNA3, PCDH9, PLAUR, IL6ST, EPHA5, GFRA3, NXPH1, PLXNB3, ROBO1, NTN1, IL6R, EPHB4, CDH5, IL6, CDH13, EPHB2, NTRK3, EPHA4, NTNG2, NTF3, CDH11, NRG1, EFNB2
